Paper: PMC4176596
Gene lists read by software from the paper's tables and supplementary files (Rummagene). Names were converted to human gene symbols, whatever the organism studied; row order is not kept.

Column: 12864_2014_6466_MOESM1_ESM.xls-Annotations-Unnamed_9
Caption: using NCBI BLAST. Thirty-nine out of 59 genes had identified human orthologs (Additional file **1**)  Additional file 1: Table S1: Annotations of 59 differentially expressed probes. (XLS 45 KB)
Genes (39): AMH, ANKRD22, ATP5MC3, C4BPA, CASP8, CD3D, CDH1, CHADL, CTNND2, CYP4F3, DECR1, ECI1, FAM131C, FNDC7, G2E3, GPA33, HIGD1A, HLA-A, HSPA5, IMPA1, ITGB3, MR1, MRPL34, NKAIN1, PKIA, PRKCB, PSMB8, RASGEF1B, RELCH, ROR1, RTN4IP1, SAMD3, SELENOH, SENP1, SULT2B1, TSPAN8, URGCP, WASF1, ZBED1
